Gene lists read by software from the paper's tables and supplementary files (Rummagene). Names were converted to human gene symbols, whatever the organism studied; row order is not kept.

Genes (11): ABO, CA11, DBP, FAM3B, FUT1, FUT2, FUT3, FUT6, RPL18, SACK1E, SULT2B1
Column: pone.0097923.s008.doc-0-Genes; pone.0097923.s012.doc-0-Genes
Caption: FAMHES cohort (The experiment and results were described in Text S1, Tables S1, S2, **S3**)  SNPs associated with sCEA levels in GWA study. a. Genomic position is based on NCBI build 36. b. a/A: minor allele/major/allele. c. MAF indicate the minor allele frequency for allele a. d. aa indicates serum complement levels for homozygous carriers of minor alleles, Aa indicates for heterozygous carriers, and AA indicates for homozygous carriers of major alleles. e. P values are adjusted for age, folic acid level and BMI.(DOC)  Click here for additional data file

Paper: PMC4062418
